Source: Rummagene, which extracts columns of genes from supplementary tables. Genes are given as human symbols even where the study used another organism, and not in the table's order.

Genes (19): ZBTB34, PEG10, TENM3, TGFB2, WDR87, TP53, NOL6, MAFA, TNFSF15, A3GALT2, GZF1, FAT1, SPTA1, ADGRA2, APH1A, SEL1L2, CASKIN1, RNASEL, ONECUT1
Column: 12885_2017_Article_3282.nxml--Unnamed_0
Caption: mutations were prioritized by several reducing processes (see Methods). As a result, we obtained **1**  Somatic SNVs and a small insertion detected by WES and WTSGeneAPH1ARNASELGPR124WDR87ZBTB34PEG10TNFSF15NOL6ONECUT1CASKIN1A3GALT2TENM3GZF1MAFATP53TGFB2SEL1L2SPTA1FAT1

Genes (39): ZBTB34, APH1A, ADGRA2, FAT1, TNFSF15, GZF1, TP53, WDR87, HLA-DQB1, ADGRG4, BTNL2, MAFA, MYC, HLA-DQA2, MUC16, CTBS, HLA-DRB5, GNG5, CASKIN1, PBX2, RNASEL, ONECUT1, HLA-DQA1, NDRG1, NOL6, SEL1L2, HLA-DRA, PEG10, HLA-DOB, SNTB1, TGFB2, MCM4, FABP2, NOTCH4, SPTA1, GPSM3, TAP2, HLA-DQB2, HLA-DRB1
Column: 12885_2017_3282_MOESM13_ESM.docx-0-UserID; 12885_2017_3282_MOESM13_ESM.docx-0-Gene_Symbol
Caption: SCNAs (>1 Mbp). Consequently, we obtained a total set of 39 genes (Additional file **13**)  The set of total 39 genes for enrichment analysis (DOCX 15 kb)

Paper: PMC5432996
